Paper: PMC12554106
Source: Rummagene, which extracts columns of genes from supplementary tables. Genes are given as human symbols even where the study used another organism, and not in the table's order.

Column: mmc1.pdf-3-Table_S4_List_of_flow_cytometry_antibodies; mmc3.pdf-13-Table_S4_List_of_flow_cytometry_antibodies
Genes (8): CD14 CD19 CD27 CD38 CD86 CR2 PTPRC SDC1
